Source: Rummagene, which extracts columns of genes from supplementary tables. Genes are given as human symbols even where the study used another organism, and not in the table's order.

Genes (20): PIK3CB, TGFB2, PAK2, AKT2, MAPK10, TCF7, MLH1, TCF7L2, PIK3CD, SMAD3, CASP9, SMAD2, PIK3R1, AXIN1, FOS, ARAF, CASP3, CCND1, APPL1, PAK4
Column: SYB2-15-26.nxml--GDS1777
Caption: Following Table **6**  Node no.—Gene name mappingGene nameAKT2SMAD2PIK3R1PAK2PAK4CCND1AXIN1FIGFSMAD3PIK3CDTGFB2ARAFMLH1PIK3CBTCF7L2CASP3CASP9APPL1MAPK10TCF7

Genes (20): CASP9, TCF7, VEGFD, PAK4, MAPK10, APPL1, AXIN1, TGFB2, PAK2, CASP3, ARAF, SMAD2, AKT2, TCF7L2, SMAD3, PIK3R1, CCND1, PIK3CB, MLH1, PIK3CD
Column: SYB2-15-26.nxml--Unnamed_3
Caption: Following Table **6**  Node no.—Gene name mappingGene nameAKT2SMAD2PIK3R1PAK2PAK4CCND1AXIN1FIGFSMAD3PIK3CDTGFB2ARAFMLH1PIK3CBTCF7L2CASP3CASP9APPL1MAPK10TCF7

Paper: PMC8675802
